Paper: PMC5156906
Gene lists read by software from the paper's tables and supplementary files (Rummagene). Names were converted to human gene symbols, whatever the organism studied; row order is not kept.

Column: srep38920-s2.xls-89_expanded_LxVP_motifs-Protein_ID
Caption: Supplementary Information
Genes (46): ABCA2, AFF1, ARAP2, ARHGAP45, BPTF, DIDO1, DMXL2, EGFR, FN1, GON4L, GRIP2, HCFC1, HELZ, HERC2, HNF1A, HUWE1, KDM6A, KLRG2, KRR1, KSR2, KTN1, LRP10, MAP1A, MARF1, MED1, MEF2A, MSH6, MSL1, MYO1E, NCOA7, NPAT, PALLD, PHF2, PRRC2B, RBL2, RIF1, RIMS1, RIMS2, SETX, SIX4, SP3, ST18, SYDE2, SYNE1, TACC2, WDFY3

Column: srep38920-s2.xls-478_expanded_Lx_VPL_PK_motif-Protein_ID
Caption: Supplementary Information
Genes (268): ADCY9, AHDC1, AKNA, ANK3, APBA3, APC2, APEH, APLP2, ARID2, ARNT, ASAP1, ASXL2, BACH1, BCOR, BDP1, BIRC6, BOP1, BRCA1, BRCA2, BRWD3, BUD13, CADM1, CADM4, CARM1, CASZ1, CBLB, CCAR1, CCAR2, CCDC88A, CCDC88C, CD19, CDC42BPB, CDHR5, CDK12, CDK13, CDK9, CENPE, CHD8, CKAP2, CLIP4, CMYA5, COPA, CSN2, CSPG4, CSPP1, CSTF2, CTCF, CUL2, CUX1, DAAM1, DAAM2, DDX10, DDX27, DDX56, DHX9, DLX5, DOCK3, DOT1L, DVL1, ELF4, ELK1, ELL2, EMSY, ENAM, EPPK1, ESAM, ESYT1, EYA4, FAT4, FBXO10, FBXW9, FHOD1, FNDC1, FNIP2, FOXM1, FOXP4, FSCB, GIT1, GLE1, GLI2, GMEB2, GMIP, GPSM1, GREB1, GRM5, GRSF1, GSK3B, HAUS8, HCN4, HDAC4, HEG1, HELZ2, HEMGN, HEY2, HIPK2, HOOK1, HSF5, IL16, ILDR1, INO80, INSR, IRF9, ITPKB, ITPR2, JDP2, JPH2, JUND, KAT5, KCNB2, KDM2A, KDM2B, KIF1A, KIF22, KLRC1, KMT2B, KMT2C, KMT2D, KNL1, LCP1, LDB3, LIFR, LMNB1, LMO7, LPIN2, LTV1, MAGI1, MAP4, MAP6, MAST4, MDN1, MED12, MED14, MIIP, MPDZ, MRTFB, MTFR2, MUC2, MYH10, MYH6, N4BP1, NACAD, NCOA1, NCOA6, NCOR1, NCOR2, NEMF, NFIX, NFRKB, NHSL1, NHSL2, NOS1, NPHS1, NRCAM, NRIP1, NUP50, NUP58, NUSAP1, NUTM1, OBSCN, OBSL1, OSBP2, PALB2, PANK2, PARG, PATL1, PCDH8, PCM1, PCNT, PDE3A, PDZD8, PHC1, PHC2, PHC3, PHF3, PHF8, PIAS1, PIAS3, PIF1, PLCB1, PLCB2, PLEC, PPRC1, PRR11, PRRT4, PSD3, PTPRN, RAPH1, RBBP6, RBM26, RBM27, RBP2, RCAN3, RFX1, RGS12, RIMS3, RIOX1, RNF25, RNF8, RNPS1, ROBO1, ROBO3, RRP12, RTN4, RUFY3, RUNX1, RUNX2, RUNX3, SATB1, SAV1, SCARF2, SCML2, SCN1A, SCN2A, SCN8A, SENP1, SEPTIN9, SETD2, SGO1, SGO2, SHC1, SIK3, SKIC2, SOBP, SPEG, SPEN, SPHK2, SSH2, STIL, SURF2, SUZ12, SYNE2, TACC1, TADA3, TAF1, TAF3, TDRD5, TENM2, TESK1, TET2, TGS1, TIAM2, TNIK, TOX4, TP53BP2, TRIM2, TRIM24, TTBK2, TUT7, TXNRD3, U2SURP, UBQLN2, UBR5, UTP3, VPS4A, VPS4B, WDR33, WEE1, WIPF1, WNK1, XIRP1, XIRP2, YLPM1, ZBTB4, ZEB1, ZFAT, ZFHX2, ZFHX3, ZFHX4
